Paper: PMC9020196
Gene lists read by software from the paper's tables and supplementary files (Rummagene). Names were converted to human gene symbols, whatever the organism studied; row order is not kept.

Column: RA-012-D1RA08763K.nxml--Part_C
Caption: EntryC1C2C3C4C5C6C7C8C9C10C11C12
Genes (8): C2, C7, C4A, C9, C5, C6, C12orf57, C3
